Paper: PMC6877716
Gene lists read by software from the paper's tables and supplementary files (Rummagene). Names were converted to human gene symbols, whatever the organism studied; row order is not kept.

Column: Table_2.xlsx-SupplimentaryTable2_1-Dilution
Caption: Click here for additional data file
Genes (6): C2, DIO3, DIO2, C4A, C3, C5
